Source: Rummagene, which extracts columns of genes from supplementary tables. Genes are given as human symbols even where the study used another organism, and not in the table's order.

Genes (18): CDH1, CLTC, ECM1, EIF1B, FXR1, HTR2B, ID2, LMCD1, LTA4H, MRPS21, MTUS1, RAB31, RBM23, ROBO1, SAP130, SATB1, TBP, ZNF384
Column: 41467_2021_25529_MOESM10_ESM.xlsx-Custom_panel_Nanostring-Customer_Identifier; 41467_2021_25529_MOESM10_ESM.xlsx-Custom_panel_Nanostring-HUGO_Gene
Caption: low-risk UM cells (92.1) upon 24 h DMSO or EPZ-treatment, or high-risk UM cells (MP3**8**)  Supplementary Dataset 8

Genes (2378): A2M, A4GALT, AADAT, ABAT, ABCA3, ABCA4, ABCA7, ABCB6, ABCC11, ABCC12, ABCG1, ABHD12B, ABHD14A, ABL2, ABT1, ABTB3, ACADL, ACAP1, ACHE, ACKR4, ACOT1, ACOT11, ACOX2, ACP5, ACR, ACSBG1, ACSF2, ACSL1, ACSL5, ACSS3, ACTB, ACTG1, ACTG2, ACTR3, ACVR2B, ACVRL1, ADA, ADA2, ADAM19, ADAM8, ADAMTS2, ADAMTS7, ADAP1, ADAP2, ADCY2, ADCYAP1, ADD2, ADGRB2, ADGRG1, ADGRG2, ADGRG6, ADGRL2, ADGRL4, ADPRHL1, ADRA2B, AEBP1, AEN, AGAP6, AGBL2, AGER, AHCYL1, AHCYL2, AHNAK2, AIF1, AIF1L, AIFM3, AIPL1, AJAP1, AK9, AKAP12, AKAP13, AKAP6, AKR1C3, AMD1, AMER1, AMER2, AMH, AMIGO2, AMY2B, AMZ2, ANGPTL4, ANGPTL7, ANK1, ANKRD31, ANKRD34A, ANKRD36B, ANKRD65, ANKS1B, ANLN, ANO2, ANO4, ANO7, ANO8, ANOS1, ANXA13, ANXA2, ANXA2R, ANXA5, AP1S2, AP2M1, AP3B2, AP4B1, APBA1, APEX1, APLP2, APOBEC3F, APOE, APOL3, APOM, AQP11, AR, ARAP2, AREG, ARF4, ARFGEF3, ARHGAP11A, ARHGAP18, ARHGAP22, ARHGAP27, ARHGAP28, ARHGAP29, ARHGAP30, ARHGAP4, ARHGAP9, ARHGDIA, ARHGDIB, ARHGDIG, ARHGEF16, ARHGEF26, ARL17A, ARL3, ARL5A, ARL6, ARL6IP1, ARL9, ARMC9, ARPC1B, ARPIN, ARR3, ARSI, ARSL, ASAH1, ASAH2B, ASAP1, ASGR1, ASIC1, ASNS, ASPM, ASTE1, ATAD3B, ATAD3C, ATAD5, ATF3, ATF4, ATP1A1, ATP1A3, ATP5MC2, ATP5MG, ATP6AP1, ATP6V1B1, ATP6V1E1, ATP6V1G2, ATP8B1, ATRNL1, ATXN7L2, AURKB, AVIL, B2M, B3GNT9, B4GALNT1, B4GALNT3, B9D2, BAALC, BACH2, BAG2, BAIAP3, BAK1, BAMBI, BBS1, BBS12, BCAP31, BCHE, BCL11A, BCL11B, BCL2A1, BCL6, BCO2, BEAN1, BEND3, BEND5, BEND6, BFSP1, BHLHE41, BICC1, BICDL1, BIRC7, BLM, BMS1, BORA, BRCA2, BRD2, BRI3, BRIP1, BRSK2, BSCL2, BSG, BSN, BST1, BST2, BTBD19, BTF3, BTG2, BTN3A1, BUB1, BUB1B, C1GALT1, C1QA, C1QC, C1QL1, C2CD4C, C3AR1, C5AR1, CA13, CABP5, CABP7, CADM1, CADPS, CALHM6, CALM1, CALM2, CAMK2B, CAND2, CAPG, CAPN10, CAPN15, CAPN3, CAPZA1, CAPZA2, CARD10, CARD11, CARD16, CAST, CASTOR1, CASZ1, CATSPER2, CATSPERZ, CAV1, CBARP, CBX4, CBX8, CCDC102B, CCDC106, CCDC110, CCDC127, CCDC136, CCDC14, CCDC144A, CCDC148, CCDC15, CCDC157, CCDC163, CCDC169, CCDC184, CCDC191, CCDC28B, CCDC39, CCDC40, CCDC68, CCDC74B, CCDC80, CCDC87, CCHCR1, CCL17, CCL2, CCL20, CCL3, CCL3L3, CCL5, CCN1, CCN2, CCN5, CCNA2, CCNB2, CCNB3, CCND1, CCNI, CCNO, CCR1, CCR5, CCSER1, CCT3, CD109, CD163, CD164, CD2, CD209, CD24, CD247, CD27, CD274, CD34, CD37, CD3G, CD4, CD40, CD44, CD48, CD52, CD53, CD59, CD6, CD63, CD74, CD81, CD8A, CD8B, CD93, CD99, CDAN1, CDC20, CDC42, CDC42EP3, CDC45, CDCA5, CDH1, CDH12, CDH13, CDH2, CDH24, CDH3, CDHR1, CDK1, CDK14, CDK15, CDK2, CDK2AP1, CDKL3, CDKN1A, CDKN1C, CDKN2B, CDO1, CDON, CDRT4, CEBPA, CEBPB, CEBPD, CECR2, CELF2, CELF5, CEMIP, CENPA, CENPE, CENPK, CENPP, CENPU, CEP126, CEP152, CEP250, CEP295NL, CEP57L1, CEP85, CERS2, CERT1, CES3, CFAP184, CFAP210, CFAP44, CFAP46, CFB, CFD, CFI, CFL1, CGNL1, CHAC1, CHADL, CHAF1A, CHDH, CHI3L1, CHL1, CHMP3, CHN1, CHN2, CHP1, CHRD, CHRNA5, CHST1, CHTF18, CIART, CIMAP1B, CIMAP1C, CIRBP, CISH, CITED1, CITED2, CKAP2L, CLCF1, CLCNKB, CLDN7, CLDND2, CLEC11A, CLHC1, CLIC2, CLK1, CLPB, CLTA, CLTC, CLTCL1, CLUL1, CMYA5, CNBP, CNFN, CNGA1, CNKSR3, CNN3, CNR1, CNTN1, CNTNAP1, CNTNAP3B, COBLL1, COL11A1, COL14A1, COL15A1, COL16A1, COL18A1, COL1A2, COL22A1, COL23A1, COL24A1, COL3A1, COL4A1, COL4A2, COL4A5, COL6A3, COL8A2, COL9A1, COL9A2, COLEC11, COLEC12, COMMD6, COMT, COQ3, CORO1A, CORO2A, COX6A2, COX6C, COX8A, COXFA4, COXFA4L2, CP, CPA3, CPAMD8, CPED1, CPLANE2, CPLX1, CPNE5, CPNE7, CPS1, CPT1B, CPXM2, CRABP1, CRABP2, CRACD, CREB3L1, CRELD1, CRISPLD1, CRISPLD2, CRLF3, CRMP1, CROCC, CRPPA, CRTAC1, CRTAM, CRTAP, CRX, CRYAB, CRYM, CSDE1, CSF1R, CSF2RA, CSGALNACT1, CSNK1E, CSNK2A3, CSRNP1, CSRNP3, CST3, CST7, CTDSPL, CTF1, CTLA4, CTNNA2, CTNNB1, CTSB, CTSD, CTSF, CTSG, CTSK, CTSW, CTSZ, CUBN, CXCL1, CXCL12, CXCL2, CXCL3, CXCR6, CYBB, CYBRD1, CYFIP2, CYGB, CYP11A1, CYP1B1, CYP4X1, CYP7B1, CYRIA, CYS1, CYSLTR2, CYTIP, DACT1, DACT3, DAGLB, DAPL1, DAZAP2, DBT, DCAF12L1, DCAF12L2, DCBLD1, DCDC1, DCLK2, DCLRE1B, DCN, DCSTAMP, DCT, DCUN1D2, DDAH1, DDR1, DDTL, DDX11, DDX17, DDX3X, DDX43, DDX5, DDX6, DDX60L, DEF6, DENND2A, DENND2D, DENND3, DENND6B, DEPDC1, DGAT2, DGCR6, DGKE, DHRS3, DHRSX, DHX58, DIAPH3, DIO3, DISP1, DISP2, DKK3, DLC1, DLG3, DLGAP5, DLL3, DLX2, DLX4, DMRT2, DNAAF4, DNAH14, DNAI4, DNAJA1, DNAJA4, DNAJB1, DNAJB4, DNAJB5, DNAJC12, DNAJC15, DNALI1, DNASE1, DNASE1L3, DND1, DNER, DNLZ, DNMBP, DOC2B, DOK3, DOT1L, DPCD, DPF1, DPPA4, DPY19L2, DPYD, DPYSL4, DRC3, DRC9, DSCC1, DSE, DSEL, DSG2, DTL, DTWD1, DTWD2, DUS2, DUSP26, DUSP5, DUSP6, DXO, DYNC1I1, DYNLL1, DYNLT2B, DYRK3, DYSF, E2F1, E2F7, EBF1, EBF3, EBLN2, EDNRA, EDNRB, EEF1AKMT3, EFCAB5, EFCAB7, EFEMP1, EFEMP2, EFHB, EFHD1, EFNA3, EFNA5, EFNB2, EFS, EGR1, EGR2, EGR3, EGR4, EHD4, EHHADH, EI24, EID2B, EID3, EIF2S3B, ELAPOR2, ELFN1, ELFN2, ELL2, ELN, ELOC, ELOVL2, ELOVL7, EMB, EMC9, EMCN, EMID1, EMILIN3, EMP1, EN2, ENGASE, ENO4, ENOX1, ENTPD1, EOGT, EOMES, EPHA5, EPM2AIP1, EPPK1, EPS8L1, ERAP2, ERBB3, ERCC6, ERFE, ERMAP, ERO1B, ERP44, ERVMER34-1, ESPL1, ESPN, ESPNL, ESR2, ETS1, ETV4, ETV5, ETV7, EVC, EVI2A, EVI2B, EXD3, EXO5, EXOC3, EXPH5, EXT1, F13A1, F2R, FAAP24, FABP5, FAIM2, FAM107A, FAM110C, FAM111A, FAM124A, FAM151B, FAM180A, FAM180B, FAM229A, FAM24B, FAM53C, FAM78A, FAM78B, FAM86B1, FANCD2, FANCI, FANCM, FAP, FAXC, FBF1, FBLN1, FBLN7, FBN1, FBXO16, FBXO2, FBXO27, FBXO32, FBXO40, FBXO6, FBXW2, FCER1G, FCGBP, FCGR3A, FCRLA, FCRLB, FDFT1, FDX1, FER1L5, FES, FGD5, FGD6, FGL2, FHL3, FJX1, FKBP1C, FKBP4, FLNA, FLNC, FLRT2, FLVCR1, FLVCR2, FOLR2, FOS, FOSB, FOXD3, FOXJ1, FOXL2, FOXO3, FOXO6, FOXQ1, FRMD3, FRMD4B, FRMPD1, FRZB, FSTL4, FTCDNL1, FTH1, FTL, FXYD6, FYTTD1, FZD6, FZD7, GAB3, GABARAP, GABRB1, GADD45A, GADD45B, GALNT6, GAN, GATA2, GATA3, GATA4, GATA6, GATM, GBP1, GBP3, GBP4, GBP5, GBP7, GBX2, GCA, GCH1, GCHFR, GCNT1, GCNT4, GDAP2, GDF15, GDPD1, GDPD3, GEM, GFAP, GGT5, GHR, GIMAP4, GIMAP7, GINS4, GIPC3, GJB6, GJC2, GK5, GLB1L2, GLIPR1L2, GLMN, GLUL, GLYCTK, GMFG, GMIP, GMPR, GNAI3, GNAS, GNAT1, GNAZ, GNB3, GNG11, GNGT1, GNLY, GNS, GOLGA6L9, GOLGA8A, GPC4, GPM6A, GPM6B, GPNMB, GPR137B, GPR143, GPR150, GPR160, GPR161, GPR162, GPR173, GPR176, GPR183, GPR3, GPR42, GPR82, GPRC5B, GPSM2, GPT, GPT2, GPX4, GRAMD1B, GREM2, GRIK1, GRIK4, GRIN2C, GRIN2D, GRINA, GRK4, GRN, GSC, GSG1, GSN, GSTO2, GSTP1, GSTT2B, GTSE1, GUCA1A, GUCY1A1, GUCY2D, GZF1, GZMA, GZMB, GZMK, GZMM, H1-2, H2AC11, H2AC12, H2AC19, H2AC6, H2AC8, H2AZ1, H2BC11, H2BC15, H3-3A, H3-3B, H3-5, H3C6, H4C11, H4C14, H4C5, H4C8, HAS3, HAVCR2, HBA1, HBB, HCFC2, HCK, HCLS1, HDAC9, HEATR4, HEATR6, HECTD1, HELLS, HENMT1, HERC6, HES1, HES6, HEXB, HHAT, HHEX, HHIP, HID1, HIF1AN, HINFP, HIPK2, HJURP, HLA-A, HLA-B, HLA-C, HLA-DMA, HLA-DMB, HLA-DOA, HLA-DQA1, HLA-DRA, HLA-DRB5, HLA-E, HLA-F, HLF, HM13, HMCN1, HMGB1, HMGN2, HMMR, HNMT, HNRNPA1, HNRNPC, HNRNPF, HNRNPM, HOMER2, HOOK1, HOOK2, HOXA10, HOXA13, HOXB2, HOXC4, HOXC6, HOXC8, HPGD, HPSE, HPSE2, HS3ST3B1, HSD11B2, HSD17B6, HSF2BP, HSP90AA1, HSP90AB1, HSPA1L, HSPA2, HSPA4L, HSPA8, HSPB3, HSPD1, HTR2B, HTRA3, HYKK, ICA1, ICA1L, ICAM1, ICAM4, ICOSLG, IDO1, IER2, IER3, IER5L, IFI16, IFI27, IFI44, IFI44L, IFIT1, IFIT2, IFIT5, IFITM1, IFITM2, IFITM3, IFNLR1, IFT56, IFT57, IGDCC4, IGFBP3, IGFBP4, IGFBP6, IGFBP7, IGFLR1, IGSF5, IGSF6, IKBKE, IKZF2, IL10, IL10RA, IL12RB1, IL12RB2, IL16, IL17RE, IL18BP, IL1A, IL27RA, IL2RB, IL2RG, IL32, IL33, IL34, IL7R, IMPDH2, IMPG1, INCA1, INCENP, INHBB, INKA1, INKA2, INPP4A, INPP5D, INTS6L, INTU, IP6K3, IPO4, IQCN, IQGAP1, IQGAP2, IQGAP3, IRF2BP1, IRF7, IRF8, IRX1, ITGA1, ITGAX, ITK, ITM2A, ITM2B, ITM2C, JAK2, JCHAIN, JPH1, JUN, JUNB, JUND, KALRN, KATNAL2, KAZALD1, KBTBD3, KBTBD6, KCMF1, KCNA5, KCNB1, KCNE3, KCNE4, KCNF1, KCNG2, KCNG3, KCNJ14, KCNJ2, KCNK2, KCNK5, KCNK6, KCNMB4, KCNN4, KCNV2, KCTD12, KCTD6, KCTD8, KDM8, KDSR, KHDC1, KIAA0040, KIAA1217, KIAA1328, KIAA1586, KIAA1755, KIF11, KIF14, KIF18A, KIF20A, KIF20B, KIF21B, KIF23, KIF25, KIF27, KIF2C, KIF5C, KIF7, KIFC1, KIT, KLC3, KLF10, KLF12, KLF2, KLF4, KLF6, KLHDC1, KLHL18, KLHL23, KLHL25, KLHL3, KLHL41, KLHL5, KLLN, KLRF1, KLRG1, KNDC1, KNL1, KPNA5, KPNB1, KREMEN2, KRT8, KRTAP5-2, KYNU, L1CAM, L2HGDH, L3MBTL3, LACC1, LAG3, LAMA5, LAMB1, LAPTM4A, LAPTM4B, LAPTM5, LCA5L, LCK, LCP1, LCP2, LDHA, LDHB, LDHC, LDHD, LDLR, LEF1, LEKR1, LETM2, LFNG, LGALS1, LGALS3, LGALS3BP, LGALS9, LHX2, LIF, LILRA4, LILRB5, LIN7B, LINGO2, LIPT2, LITAF, LLGL2, LMAN1, LMNA, LMNB1, LMO7, LMOD3, LMX1B, LNP1, LONP2, LONRF1, LOX, LOXL2, LPAR2, LPCAT2, LPL, LRAT, LRATD1, LRFN4, LRIG1, LRIG3, LRP2, LRRC2, LRRC37A3, LRRC4, LRRC49, LRRC69, LRRC73, LRRC75B, LRRC8B, LRRFIP1, LRRN2, LRRN4CL, LRTM1, LSM11, LSMEM1, LSP1, LST1, LTA4H, LTB, LTBP1, LTF, LURAP1L, LXN, LY6E, LY6G5C, LYPD1, LYPD8, LYZ, LZTS1, LZTS3, MAD2L1, MAEL, MAFF, MAGI3, MAK, MAL, MALT1, MAML2, MAMSTR, MANSC1, MAOB, MAP10, MAP1LC3B2, MAP2K2, MAP3K10, MAP3K7CL, MAP3K9, MAP6, MAP6D1, MAP7D2, MAPK10, MAPK13, MAPK6, MAPK8IP3, MARCHF9, MARCKSL1, MARVELD2, MAST3, MAT1A, MATCAP1, MATN2, MB21D2, MBLAC1, MBOAT1, MBP, MC1R, MCF2L2, MCL1, MCMDC2, MCOLN3, MCPH1, MDK, MED22, MEGF10, MEGF6, MEST, MET, METTL6, METTL9, MEX3A, MEX3B, MFGE8, MFNG, MFSD12, MFSD2A, MGAT1, MGAT3, MGP, MGST3, MICAL2, MICALL2, MID2, MIDN, MIIP, MISFA, MITF, MLANA, MLIP, MLPH, MLXIPL, MMAA, MMD, MME, MMEL1, MMP16, MMP2, MMRN1, MND1, MNS1, MOCOS, MORF4L1, MORN1, MOV10L1, MPEG1, MPLKIP, MPP3, MPPED2, MRM1, MS4A14, MS4A4A, MS4A7, MUC5B, MUTYH, MXD1, MXRA7, MYADM, MYCBP2, MYCN, MYEOV, MYO10, MYO15A, MYO1D, MYO1G, MYO5B, MYO5C, MYORG, NACAD, NAIP, NALF2, NAP1L1, NAP1L2, NAT1, NAV3, NBEAL1, NBEAL2, NBL1, NBPF26, NBPF9, NCAM1, NCAPH, NCCRP1, NCEH1, NCF1, NCF4, NCKAP1L, NCKAP5, NCOR2, NDRG1, NDUFB9, NDUFC2, NECAB1, NECTIN3, NEDD4, NEDD4L, NEFH, NEIL1, NEK11, NEK2, NEK3, NEK5, NELL2, NENF, NET1, NEURL1, NEURL1B, NEURL2, NEUROD1, NFATC2, NFE2L3, NFIA, NFKBIA, NFKBID, NGEF, NGFR, NGRN, NHLRC4, NICN1, NIM1K, NIPSNAP3B, NKAIN2, NKAIN3, NKAPL, NKD1, NKD2, NKG7, NKX2-2, NLGN3, NLGN4X, NLGN4Y, NLRP1, NLRP2, NMNAT3, NNMT, NOCT, NOL4L, NOP53, NOSTRIN, NOTCH4, NOVA1, NOX4, NOXA1, NPC2, NPHP4, NPL, NPM1, NPRL2, NPTX1, NPVF, NR2E3, NR4A1, NR4A2, NR4A3, NRL, NRTN, NSD3, NSUN3, NT5DC1, NT5M, NTF3, NTM, NTRK3, NUAK1, NUAK2, NUDCD2, NUDT10, NUDT13, NUDT18, NUF2, NUFIP1, NUSAP1, NXPE3, NXPH3, OAS2, OAT, OCA2, ODAD4, OLFM1, OLFML2A, OLFML2B, OLFML3, OMG, OSBP2, OSBPL11, OSBPL3, OSBPL9, OTUB2, OTULINL, OXSM, P2RX6, P2RX7, P4HA3, P4HTM, PABIR3, PABPC1, PABPC1L, PABPC3, PAEP, PAK3, PAK6, PALD1, PALM2AKAP2, PAM16, PANX2, PAOX, PAPPA2, PAQR5, PAQR6, PARD3B, PARD6B, PARP6, PASK, PATL2, PAX6, PBK, PBX1, PCBP2, PCBP3, PCDH11Y, PCDH17, PCDH20, PCDH7, PCDHB14, PCDHB15, PCDHB4, PCDHB5, PCDHGA11, PCDHGB4, PCMT1, PCNX2, PCOLCE2, PCSK2, PDC, PDCD4, PDCD6, PDE12, PDE1B, PDE3B, PDE4B, PDE4D, PDE6A, PDE6G, PDE6H, PDE7B, PDE8B, PDGFD, PDGFRB, PDIA3, PDSS1, PDZD4, PEA15, PEBP1, PECR, PELI1, PFDN5, PFKFB3, PFN1, PGAP4, PGBD2, PGBD5, PGGHG, PHACTR1, PHACTR3, PHB2, PHF24, PHIP, PHKA1, PHLDB2, PHLDB3, PHOSPHO2, PHYHIP, PID1, PIDD1, PIEZO2, PIK3C2B, PIK3CA, PIK3R3, PILRA, PIMREG, PINLYP, PIR, PITX1, PJVK, PKD2, PKHD1L1, PKM, PKP1, PLA2G4A, PLAA, PLAGL1, PLAU, PLCB2, PLCD4, PLCG2, PLCH2, PLD1, PLEKHA5, PLEKHB1, PLEKHF1, PLEKHG1, PLEKHG4B, PLEKHH2, PLEKHN1, PLEKHO1, PLIN5, PLLP, PLP1, PLPP6, PLS1, PLTP, PLXDC1, PLXNC1, PMEL, PMEPA1, PMFBP1, PNMA8B, PNOC, PNPLA3, PNPLA7, PNRC1, PNRC2, POLA2, POLR2A, POLR2J2, POLR3G, POMC, POP1, POSTN, POTEE, POU2F2, POU3F3, POU5F1, PPARG, PPFIA2, PPIA, PPIL6, PPL, PPM1E, PPM1K, PPP1R10, PPP1R12B, PPP1R13L, PPP1R16B, PPP1R36, PPP2R1A, PPP2R2B, PRAG1, PRAME, PRDM1, PRDM15, PRDM5, PRDX1, PRELID3A, PRF1, PRICKLE2, PRICKLE4, PRIM1, PRKAR1A, PRKCQ, PRKDC, PRKG1, PRKN, PRKX, PRODH, PROM1, PROS1, PRR5L, PRRT2, PRRT3, PRRX2, PRSS16, PRSS23, PRUNE2, PSAP, PSD, PSD4, PSMB1, PSMC3IP, PSPN, PSRC1, PSTPIP1, PTCD1, PTCHD4, PTGDS, PTGER1, PTGER4, PTGS1, PTHLH, PTMA, PTMS, PTN, PTP4A1, PTP4A3, PTPN3, PTPRB, PTPRC, PTPRE, PTPRH, PTPRN2, PTTG1IP, PURA, PUS10, PWP2, PYHIN1, QPCT, QPCTL, RAB27A, RAB33A, RAB34, RAB38, RAB39B, RAB43, RAC1, RAC2, RACK1, RAD18, RAD51, RAMP1, RAP2A, RAP2B, RAPGEF5, RARRES1, RASD2, RASEF, RASGRP2, RASIP1, RASSF3, RASSF4, RASSF5, RASSF7, RASSF9, RBBP6, RBM12B, RBM20, RBMS1, RBP3, RCAN2, RCBTB2, RCN3, RCVRN, RDH11, RDH12, RECQL4, REEP1, REEP6, RELL2, RFLNA, RFTN1, RFX2, RFX3, RGL1, RGL3, RGPD6, RGPD8, RGS2, RGS4, RGS5, RGS7, RHO, RHOA, RHOB, RHOBTB3, RHOD, RHOF, RHOU, RHPN1, RIMS3, RMDN2, RMI2, RNASE1, RNASE2, RNASE6, RND1, RND3, RNF11, RNF125, RNF128, RNF144B, RNF145, RNF152, RNF180, RNF182, RNF207, RNF208, RNF212, RNF212B, RNF215, RNF217, RNF32, RNF43, RNFT2, ROBO1, ROM1, ROPN1, ROR1, RORC, RRAD, RRM2, RRM2B, RS1, RSKR, RSPO3, RTBDN, RTEL1, RTKN2, RTN2, RTN4, RUMY2, RUNX1, RUSC2, RWDD2A, RXFP1, RXRG, S100A1, S100A11, S100A13, S100A6, S100A8, S1PR3, SAG, SALL1, SAMD10, SAMD13, SAMD9, SAMSN1, SAP18, SARAF, SASH3, SATB1, SAXO2, SBK1, SCAI, SCAMP5, SCARA5, SCARB1, SCARF2, SCD, SCG2, SCG3, SCGB1D2, SCIMP, SCN3B, SCUBE1, SCUBE2, SDCBP, SDCBP2, SDS, SEC11A, SEC11C, SEC14L2, SEC14L4, SEC31B, SEC63, SECTM1, SELENOF, SELENOM, SELENOP, SELENOW, SELL, SEMA3B, SEMA4A, SEMA6C, SEMA7A, SENP8, SEPTIN1, SEPTIN9, SERF2, SERINC1, SERPINB8, SERPINE1, SERPINE2, SERPINF1, SERPINH1, SERTAD1, SETBP1, SFMBT1, SFMBT2, SFPQ, SFRP4, SFXN2, SGK1, SGMS2, SGO2, SGSM1, SGSM2, SH2B2, SH2D2A, SH2D3C, SH2D4A, SH3BGRL2, SH3BP1, SH3TC2, SHCBP1, SHE, SHF, SHISA2, SHLD3, SHROOM4, SIGLEC1, SIGLEC10, SIGLEC15, SIK1, SIRT1, SIX4, SLA, SLAIN1, SLAMF7, SLC12A5, SLC13A3, SLC13A4, SLC16A6, SLC17A7, SLC17A9, SLC18A2, SLC1A1, SLC1A3, SLC22A23, SLC22A4, SLC24A1, SLC24A5, SLC25A10, SLC25A15, SLC25A19, SLC25A27, SLC25A3, SLC25A33, SLC25A53, SLC26A4, SLC27A5, SLC2A6, SLC30A4, SLC33A1, SLC35E2B, SLC35F2, SLC38A2, SLC39A6, SLC39A8, SLC3A1, SLC41A2, SLC43A2, SLC44A1, SLC45A3, SLC46A3, SLC47A1, SLC4A3, SLC5A10, SLC60A1, SLC60A2, SLC6A1, SLC6A15, SLC6A17, SLC7A2, SLC7A5, SLC7A7, SLC7A8, SLC8A2, SLC8B1, SLC9A8, SLC9B1, SLCO2A1, SLF1, SLFN11, SLFN12, SLFN13, SLIT2, SLITRK2, SLX4, SMARCA2, SMARCC1, SMC1A, SMC6, SMIM5, SMNDC1, SMOC2, SMS, SNRPN, SNX22, SNX3, SOD1, SOD2, SOHLH2, SORBS1, SORD, SORT1, SOSTDC1, SOX10, SOX15, SOX6, SPA17, SPACA6, SPAG1, SPAG4, SPAG5, SPARC, SPATA13, SPATA33, SPC24, SPECC1, SPEF2, SPI1, SPIN4, SPINT1, SPMIP8, SPOCK2, SPON1, SPON2, SPP1, SPTBN1, SQOR, SQSTM1, SRCIN1, SRF, SRGAP3, SRPRA, SSH1, SSU72, SSUH2, SSX2IP, ST3GAL1, ST3GAL4, ST6GALNAC2, ST6GALNAC4, STAB1, STAC2, STAG3, STAMBPL1, STARD4, STARD5, STARD7, STARD9, STAT1, STAT3, STEAP3, STIL, STIMATE, STING1, STK17B, STK26, STK33, STKLD1, STMN1, STOM, STOML1, STOX1, STS, STX11, STX7, STXBP1, STXBP5L, STXBP6, SUFU, SUGCT, SUPV3L1, SURF2, SURF6, SUSD2, SYCE1L, SYDE2, SYF2, SYK, SYN1, SYNGR3, SYNJ2, SYP, SYPL2, SYT1, SYT11, SYTL1, SYTL2, SYTL3, TACR2, TAF1D, TAGAP, TAGLN2, TANGO6, TBC1D16, TBC1D25, TBC1D32, TBC1D7, TBC1D9, TBCA, TBCCD1, TBX19, TBX21, TBXA2R, TBXAS1, TCERG1L, TCF19, TCF4, TCN1, TCP1, TCP11L1, TDRD3, TDRD5, TECTA, TEK, TEKT4, TENM2, TENT5B, TES, TESK2, TET1, TF, TFAP2A, TFEB, TFF3, TFPI, TFPI2, TGFB3, TGM2, THAP10, THAP3, THAP9, THBS4, THSD1, TIAM1, TIGD3, TIGD5, TIGD7, TIGIT, TIMP2, TIMP3, TIRAP, TK1, TLCD3B, TLR1, TLR2, TLR3, TM4SF1, TM7SF3, TMA7, TMBIM1, TMBIM6, TMC8, TMED10, TMED2, TMEM116, TMEM132A, TMEM144, TMEM145, TMEM147, TMEM178B, TMEM182, TMEM204, TMEM205, TMEM221, TMEM225B, TMEM236, TMEM242, TMEM245, TMEM25, TMEM255A, TMEM258, TMEM38B, TMEM39A, TMEM44, TMEM59, TMEM59L, TMEM71, TMEM74B, TMEM87A, TMEM98, TMPRSS13, TMPRSS5, TMSB10, TMSB4X, TMTC3, TNFAIP6, TNFRSF10A, TNFRSF11A, TNFRSF9, TNFSF10, TNFSF13B, TNFSF4, TNFSF9, TNS1, TOB2, TOMM7, TOP2A, TOR2A, TOX2, TP53I3, TPD52L1, TPI1, TPK1, TPM3, TPSAB1, TPSB2, TPT1, TPX2, TRABD2A, TRAF3IP3, TRAM1, TRAM1L1, TRANK1, TRDMT1, TREM2, TRIB1, TRIB3, TRIM14, TRIM44, TRIM58, TRIM7, TRIM73, TRIP13, TRMT112, TRMT13, TRMT44, TROAP, TRPM1, TRPM2, TRPS1, TRPV4, TSC22D1, TSC22D3, TSLIG3B, TSPAN10, TSPAN13, TSPAN5, TSPAN7, TSPAN8, TSPOAP1, TSTD1, TSTD3P, TTC13, TTC23L, TTC39B, TTF2, TTR, TTYH3, TUBA1A, TUBA1B, TUBA4A, TUBB, TUBB2A, TUBB4A, TUBB4B, TXNRD3, TYR, TYROBP, TYRP1, UBA6, UBA7, UBD, UBE2C, UCP2, UGT8, ULBP1, ULK4, UNC13A, UNC13D, UPK3BL1, UQCRH, USP18, USP2, USP35, USP49, UTY, VAMP1, VASH1, VAT1, VAV1, VAV3, VCAM1, VDR, VEGFC, VIM, VMO1, VMP1, VPS35, VSIG10L, VSX2, VTN, VWF, WAS, WASHC5, WBP2NL, WDFY2, WDR53, WDR59, WDR7, WDR76, WEE1, WHAMM, WIF1, WIPF3, WLS, WNK3, WNK4, WNT3, WRAP53, WSB1, WSCD1, XAF1, XAGE2, XG, XKR6, XRCC5, YBX1, YBX3, YJEFN3, YWHAB, YWHAQ, YWHAZ, ZAP70, ZBTB25, ZBTB48, ZBTB49, ZBTB5, ZC4H2, ZCCHC18, ZDHHC11B, ZDHHC2, ZDHHC21, ZEB1, ZFAND5, ZFHX2, ZFP1, ZFP30, ZFP36, ZFP57, ZFP82, ZFR2, ZIK1, ZKSCAN3, ZKSCAN4, ZMYND8, ZNF106, ZNF107, ZNF124, ZNF133, ZNF135, ZNF138, ZNF14, ZNF140, ZNF154, ZNF155, ZNF169, ZNF197, ZNF20, ZNF202, ZNF214, ZNF217, ZNF222, ZNF229, ZNF23, ZNF248, ZNF254, ZNF256, ZNF26, ZNF286A, ZNF30, ZNF302, ZNF311, ZNF334, ZNF354B, ZNF367, ZNF382, ZNF391, ZNF396, ZNF404, ZNF415, ZNF418, ZNF419, ZNF429, ZNF431, ZNF433, ZNF439, ZNF440, ZNF449, ZNF454, ZNF467, ZNF473, ZNF483, ZNF484, ZNF485, ZNF490, ZNF501, ZNF503, ZNF521, ZNF527, ZNF528, ZNF541, ZNF544, ZNF546, ZNF547, ZNF552, ZNF554, ZNF555, ZNF562, ZNF565, ZNF567, ZNF569, ZNF57, ZNF577, ZNF578, ZNF583, ZNF589, ZNF596, ZNF597, ZNF599, ZNF606, ZNF607, ZNF608, ZNF613, ZNF616, ZNF619, ZNF621, ZNF625, ZNF628, ZNF667, ZNF668, ZNF669, ZNF680, ZNF682, ZNF696, ZNF700, ZNF701, ZNF704, ZNF71, ZNF711, ZNF736, ZNF737, ZNF738, ZNF763, ZNF765, ZNF775, ZNF782, ZNF786, ZNF790, ZNF793, ZNF8, ZNF805, ZNF81, ZNF813, ZNF835, ZNF843, ZNF845, ZNF862, ZNF879, ZRANB3, ZSCAN12, ZSCAN16, ZSCAN22, ZSCAN5A, ZSWIM3, ZSWIM5
Column: 41467_2021_25529_MOESM4_ESM.xlsx-Top_DEG_by_EMD-Gene_Symbol
Caption: expression maximally distinguishes each archetype from background (Supplementary Fig. 4c and Supplementary Data File **2**)  Supplementary Dataset 2

Paper: PMC8438051 (part 2 of 2)
